Paper: PMC5120489 (part 2 of 9)
Gene lists read by software from the paper's tables and supplementary files (Rummagene). Names were converted to human gene symbols, whatever the organism studied; row order is not kept.

Column: 12885_2016_2899_MOESM14_ESM.xlsx-PCF_Amp_Del-Unnamed_72
Genes (36): SORBS3, C8orf58, RHOBTB2, REEP4, NPM2, TNFRSF10D, BIN3, NKX3-1, CCAR2, SLC39A14, SFTPC, POLR3D, PPP3CC, BMP1, DOK2, PEBP4, PDLIM2, ENTPD4, DMTN, GFRA2, NUDT18, TNFRSF10B, XPO7, PIWIL2, PHYHIP, STC1, LOXL2, TNFRSF10A, FGF17, TNFRSF10C, EGR3, HR, LGI3, SLC25A37, FHIP2B, CHMP7

Column: 12885_2016_2899_MOESM14_ESM.xlsx-PCF_Amp_Del-Unnamed_73
Genes (12): PLPP5, DDHD2, LSM1, ADRB3, BAG4, NSD3, EIF4EBP1, STAR, GOT1L1, KCNU1, RAB11FIP1, ASH2L

Column: 12885_2016_2899_MOESM14_ESM.xlsx-PCF_Amp_Del-Unnamed_75
Genes (14): POLB, IKBKB, RNF170, HOOK3, FNTA, HGSNAT, CHRNA6, SMIM19, DKK4, THAP1, SLC20A2, VDAC3, CHRNB3, TCIM

Column: 12885_2016_2899_MOESM14_ESM.xlsx-PCF_Amp_Del-Unnamed_79
Genes (11): PDP1, CCNE2, TP53INP1, TMEM67, VIRMA, DPY19L4, RBM12B, NDUFAF6, CIBAR1, INTS8, ESRP1

Column: 12885_2016_2899_MOESM14_ESM.xlsx-PCF_Amp_Del-Unnamed_80
Genes (5): ZNF706, YWHAZ, NCALD, TRPS1, GRHL2

Column: 12885_2016_2899_MOESM14_ESM.xlsx-PCF_Amp_Del-Unnamed_83; 12885_2016_2899_MOESM14_ESM.xlsx-CBS_Amp_Del-Unnamed_80
Genes (11): KHDRBS3, DNAAF11, PHF20L1, ZFAT, NDRG1, SLA, TG, TMEM71, ST3GAL1, CCN4, KCNQ3

Column: 12885_2016_2899_MOESM14_ESM.xlsx-PCF_Amp_Del-Unnamed_84; 12885_2016_2899_MOESM14_ESM.xlsx-CBS_Amp_Del-Unnamed_81
Genes (89): GSDMD, PPP1R16A, THEM6, MAPK15, PSCA, SLC45A4, HSF1, HGH1, MAFA, CHRAC1, GRINA, MROH6, GPIHBP1, PUF60, CYC1, EEF1D, SHARPIN, PTK2, LYNX1, EXOSC4, PTP4A3, SCX, KIFC2, ZNF517, DENND3, CYP11B2, SLC52A2, ADGRB1, PARP10, EPPK1, TSNARE1, JRK, AGO2, SLC39A4, GPT, GFUS, VPS28, SPATC1, KCNK9, PYCR3, BOP1, LYPD2, SCRIB, RHPN1, SLC33A2, LRRC24, SACK1H, TONSL, GPAA1, GPR20, TOP1MT, LY6K, NRBP2, ZNF250, CPSF1, PLEC, ZNF16, DGAT1, COMMD5, GML, ZNF34, LY6D, ZNF251, FOXH1, NAPRT, LRRC14, ZNF696, ADCK5, C8orf33, SCRT1, GLI4, OPLAH, TIGD5, ZFP41, RECQL4, LY6H, ZNF707, SLURP1, ZFTRAF1, RPL8, ZC3H3, LY6E, CYP11B1, MAF1, ZNF623, ARC, TRAPPC9, FBXL6, ZNF7

Column: 12885_2016_2899_MOESM14_ESM.xlsx-PCF_Amp_Del-Unnamed_86; 12885_2016_2899_MOESM14_ESM.xlsx-CBS_Amp_Del-Unnamed_84
Genes (38): TPD52L3, INSL6, SMARCA2, PLGRKT, UHRF2, SPATA6L, DMRT1, DOCK8, AK3, INSL4, RIC1, BRD10, RLN2, MLANA, KANK1, ZNG1A, JAK2, PLPP6, DMRT3, RLN1, CD274, PDCD1LG2, RANBP6, CDC37L1, IL33, RFX3, KCNV2, FOXD4, GLIS3, SLC1A1, DMRT2, ERMP1, PUM3, RCL1, WASHC1, GLDC, KDM4C, VLDLR

Column: 12885_2016_2899_MOESM14_ESM.xlsx-PCF_Amp_Del-Unnamed_89
Genes (17): AQP7, DNAJA1, NFX1, CHMP5, UBE2R2, B4GALT1, DCAF12, NUDT2, NOL6, UBAP2, SMU1, PRSS3, KIF24, BAG1, UBAP1, SPINK4, AQP3

Column: 12885_2016_2899_MOESM14_ESM.xlsx-PCF_Amp_Del-Unnamed_90
Genes (197): TMEM203, CIZ1, PHYHD1, AIF1L, GBGT1, NELFB, SLC27A4, QSOX2, FIBCD1, MAMDC4, RXRA, TMEM141, MIGA2, AGPAT2, ADAMTSL2, LRRC8A, PRRX2, FCN2, CLIC3, CACNA1B, TOR4A, ANAPC2, LRRC26, GTF3C5, DNLZ, NTMT1, DPM2, SLC25A25, TTF1, PHPT1, SURF2, ENTPD8, ENDOG, GFI1B, ZMYND19, NCS1, CERCAM, SPACA9, LCN8, LCN15, TPRN, SH3GLB2, EGFL7, BARHL1, UAP1L1, INPP5E, RPL7A, SWI5, CFAP157, DIPK1B, UCK1, MAN1B1, C9orf50, POMT1, ENG, CDK9, ABL1, ADAMTS13, GPR107, PLPP7, NUP214, LCN2, DYNC2I2, RABL6, OBP2B, RALGDS, SH2D3C, TUBB4B, EEIG1, ST6GALNAC4, STXBP1, GOLGA2, CRAT, PMPCA, QRFP, COL5A1, OBP2A, KCNT1, EDF1, PTRH1, GTF3C4, EXOSC2, LRSAM1, ZDHHC12, SURF4, FBXW5, LCN9, RAPGEF1, NDOR1, ABO, PTGDS, LCN12, C9orf78, WDR5, DOLK, LHX3, REXO4, PAXX, PKN3, ENTR1, MED27, COQ4, CACFD1, NUP188, KYAT1, PRDM12, NTNG2, SPTAN1, AK1, PPP1R26, SNAPC4, TTC16, TRAF2, IER5L, BBLN, SURF1, SEC16A, UBAC1, ASS1, FNBP1, PTGES2, PTPA, TOR2A, DOLPP1, USP20, DPH7, MED22, FUBP3, DDX31, DNM1, CCDC183, FAM163B, NOXA1, NRARP, AK8, PNPLA7, RNF208, LAMC3, CEL, TMEM250, TSC1, SLC2A6, ZER1, TOR1A, GLT6D1, PAEP, SETX, NSMF, C8G, ARRDC1, SPOUT1, URM1, SARDH, NPDC1, FAM78A, FUT7, ASB6, LCN10, ENTPD2, SLC34A3, ABCA2, STKLD1, ST6GALNAC6, EHMT1, TOR1B, BRD3, NIBAN2, SURF6, MRPL41, GRIN1, GPSM1, PIERCE1, NAIF1, CARD9, LCN1, VAV2, PIP5KL1, NACC2, FPGS, SET, TBC1D13, OLFM1, DPP7, PRRC2B, ODF2, NOTCH1, MRPS2, SSNA1, SAPCD2, PTGES, FCN1, LCN6, CAMSAP1, TRUB2, GLE1, DBH, SOHLH1

Column: 12885_2016_2899_MOESM14_ESM.xlsx-PCF_Amp_Del-Unnamed_91
Genes (24): OPTN, HSPA14, CCDC3, OLAH, SUV39H2, UPF2, PHYH, PROSER2, SEC61A2, CDC123, PRPF18, SEPHS1, CDNF, MCM10, BEND7, DHTKD1, UCMA, NUDT5, FRMD4A, DCLRE1C, FAM107B, MEIG1, CAMK1D, ECHDC3

Column: 12885_2016_2899_MOESM14_ESM.xlsx-PCF_Amp_Del-Unnamed_94; 12885_2016_2899_MOESM14_ESM.xlsx-CBS_Amp_Del-Unnamed_91
Genes (7): ARID5B, EGR2, RTKN2, ADO, NRBF2, ZNF365, JMJD1C

Column: 12885_2016_2899_MOESM14_ESM.xlsx-PCF_Amp_Del-Unnamed_95; 12885_2016_2899_MOESM14_ESM.xlsx-CBS_Amp_Del-Unnamed_92
Genes (44): PCBD1, VPS26A, LRRC20, DDX21, STOX1, FAM241B, TBATA, ASCC1, NODAL, VSIR, HK1, CHST3, SPOCK2, MICU1, TYSND1, SAR1A, CCAR1, TSPAN15, TET1, COL13A1, AIFM2, PSAP, UNC5B, SUPV3L1, EIF4EBP2, DDX50, PPA1, KIFBP, ANAPC16, PALD1, ADAMTS14, DNAJB12, SGPL1, SRGN, NPFFR1, DDIT4, MACROH2A2, PRF1, SLC25A16, TACR2, NEUROG3, SLC29A3, HKDC1, CDH23

Column: 12885_2016_2899_MOESM14_ESM.xlsx-PCF_Amp_Del-Unnamed_96
Genes (12): PSAP, CDH23, SPOCK2, UNC5B, DNAJB12, ASCC1, SLC29A3, DDIT4, VSIR, MICU1, CHST3, ANAPC16

Column: 12885_2016_2899_MOESM14_ESM.xlsx-PCF_Amp_Del-Unnamed_97
Genes (20): TMEM254, MAT1A, DYDC2, PPIF, KCNMA1, ZCCHC24, SFTPA1, DYDC1, POLR3A, SFTPA2, ZMIZ1, PLAC9, PRXL2A, ANXA11, SH2D4B, SFTPD, RPS24, EIF5AL1, TSPAN14, DLG5

Column: 12885_2016_2899_MOESM14_ESM.xlsx-PCF_Amp_Del-Unnamed_100; 12885_2016_2899_MOESM14_ESM.xlsx-PCF_Amp_Del-Unnamed_261
Genes (78): GATD1, PIDD1, DEAF1, AP2A2, NAP1L4, MRGPRE, CARS1, SLC25A22, TNNI2, KRTAP5-1, PNPLA2, SIGIRR, TNNT3, MUC5B, KRTAP5-2, CEND1, B4GALNT4, CHID1, SLC67A1, NLRP6, IFITM3, KRTAP5-4, KCNQ1, PHLDA2, POLR2L, CIMAP1A, IRF7, LRRC56, IFITM2, KRTAP5-3, SCT, TSSC4, PGGHG, CD81, DRD4, DUSP8, INS-IGF2, ASCL2, IGF2, CDKN1C, PSMD13, LSP1, CD151, HRAS, TSPAN4, RIC8A, MUC5AC, PKP3, LMNTD2, IFITM5, TMEM80, KRTAP5-6, TOLLIP, IFITM1, RPLP2, MUC6, KRTAP5-5, INS, TALDO1, EPS8L2, OSBPL5, BET1L, SCGB1C1, CRACR2B, MUC2, RASSF7, TH, ANO9, SYT8, SIRT3, TRPM5, CDHR5, RNH1, PTDSS2, CTSD, MRPL23, BRSK2, TSPAN32

Column: 12885_2016_2899_MOESM14_ESM.xlsx-PCF_Amp_Del-Unnamed_103
Genes (12): DEPDC7, TRIM44, EIF3M, PRRG4, CD44, SLC1A2, QSER1, TCP11L1, PAMR1, CCDC73, FJX1, LDLRAD3

Column: 12885_2016_2899_MOESM14_ESM.xlsx-PCF_Amp_Del-Unnamed_104
Genes (5): OR4A15, OR4C46, OR4A16, TRIM48, OR4A5

Column: 12885_2016_2899_MOESM14_ESM.xlsx-PCF_Amp_Del-Unnamed_105
Genes (55): PITPNM1, RBM14, GRK2, BBS1, TBC1D10C, SYT12, SLC29A2, CCDC87, ACTN3, PPP1CA, UNC93B1, NDUFV1, ZDHHC24, CLCF1, TMEM134, RAD9A, NDUFS8, RIN1, NPAS4, PELI3, TBX10, CHKA, KMT5B, CABP4, AIP, PTPRCAP, SSH3, GPR152, TOP6BL, LRFN4, MRPL11, POLD4, ANKRD13D, CDK2AP2, SPTBN2, DPP3, RBM4B, PC, RPS6KB2, CORO1B, BRMS1, CABP2, CD248, ALDH3B2, RCE1, RHOD, ALDH3B1, CCS, CTSF, ACY3, GSTP1, KDM2A, RBM4, NUDT8, TCIRG1

Column: 12885_2016_2899_MOESM14_ESM.xlsx-PCF_Amp_Del-Unnamed_106; 12885_2016_2899_MOESM14_ESM.xlsx-CBS_Amp_Del-Unnamed_102
Genes (70): ANKRD13D, CLCF1, IGHMBP2, RCE1, CPT1A, ALDH3B2, NDUFV1, ALDH3B1, FADD, RBM4, PTPRCAP, CTSF, PPP1CA, SSH3, ACY3, TBX10, GRK2, CDK2AP2, AIP, TOP6BL, ANO1, TMEM134, TBC1D10C, CTTN, KDM2A, GPR152, POLD4, ZDHHC24, RPS6KB2, PITPNM1, CORO1B, TPCN2, NUDT8, RAD9A, GSTP1, SPTBN2, CHKA, RBM4B, SHANK2, GAL, LRFN4, TCIRG1, MRGPRD, ACTN3, CCS, KMT5B, CABP4, DPP3, CABP2, RBM14, FGF19, UNC93B1, RHOD, MYEOV, C11orf24, CCDC87, PC, TESMIN, PPP6R3, SYT12, MRGPRF, CCND1, MRPL21, LRP5, FGF4, LTO1, PPFIA1, NDUFS8, FGF3, BBS1

Column: 12885_2016_2899_MOESM14_ESM.xlsx-PCF_Amp_Del-Unnamed_112; 12885_2016_2899_MOESM14_ESM.xlsx-CBS_Amp_Del-Unnamed_108
Genes (160): DDX6, FXYD2, RPUSD4, NFRKB, NCAPD3, MCAM, OR8B12, OAF, OR8B4, OR8G1, ADAMTS15, THY1, CD3G, CENATAC, ACAD8, SRPRA, JAM3, TRIM29, C2CD2L, SCN4B, PKNOX2, HEPN1, TIRAP, GLB1L3, ESAM, OR8D4, FXYD6, HEPACAM, POU2F3, PCSK7, BLID, VSIG2, CD3E, PANX3, CBL, PHLDB1, KCNJ5, HMBS, VPS11, OR6M1, PATE2, BSX, TLCD5, ETS1, OPCML, ABCG4, TREH, KIRREL3, DCPS, NRGN, JHY, SLC37A2, HYLS1, EI24, TP53AIP1, DPAGT1, OR8B2, BCL9L, DSCAML1, NLRX1, OR8D2, OR10S1, B3GAT1, VWA5A, ROBO3, SIDT2, FLI1, KMT2A, H2AX, TBCEL, TECTA, ZBTB44, ADAMTS8, ROBO4, HINFP, CHEK1, ARHGEF12, OR6T1, ST14, PAFAH1B2, RNF26, MPZL3, CDON, UBASH3B, ZNF202, CLMP, SC5D, SORL1, IL10RA, TTC36, ARHGAP32, SLC37A4, ARCN1, ST3GAL4, OR8D1, SNX19, SIRAL1, MFRP, USP2, OR10G4, HSPA8, STT3A, C1QTNF5, TMEM25, DDX25, KCNJ1, OR10G9, IGSF9B, RPS25, BARX2, MSANTD2, BACE1, RNF214, SPATA19, ATP5MG, IFT46, SCN2B, JAML, CCDC15, OR8B8, OR10G7, CEP164, TRAPPC4, THYN1, FOXRED1, OR8A1, APLP2, PUS3, TMPRSS4, FYRD1, TMEM225, SPA17, OR8B3, GRAMD1B, UBE4A, SIAE, UPK2, VPS26B, CXCR5, ACRV1, NECTIN1, OR6X1, PRDM10, TAGLN, PATE1, GRIK4, OR4D5, NHERF4, OR10G8, GLB1L2, TMPRSS13, CRTAM, MPZL2, FEZ1, HYOU1, CD3D, SCN3B, FOXR1, OR8G5, TMEM45B

Column: 12885_2016_2899_MOESM14_ESM.xlsx-PCF_Amp_Del-Unnamed_113
Genes (11): ACAD8, VPS26B, GLB1L3, B3GAT1, GLB1L2, OPCML, SPATA19, THYN1, JAM3, IGSF9B, NCAPD3

Column: 12885_2016_2899_MOESM14_ESM.xlsx-PCF_Amp_Del-Unnamed_114; 12885_2016_2899_MOESM14_ESM.xlsx-CBS_Amp_Del-Unnamed_109
Genes (9): WNK1, SLC6A13, IQSEC3, RAD52, ERC1, CCDC77, B4GALNT3, NINJ2, SLC6A12

Column: 12885_2016_2899_MOESM14_ESM.xlsx-PCF_Amp_Del-Unnamed_115
Genes (121): TSPAN9, SLC2A3, ANO2, TEAD4, B4GALNT3, IFFO1, FGF23, FKBP4, NDUFA9, ATN1, C3AR1, FGF6, KCNA1, LPCAT3, TNFRSF1A, LRRC23, C1R, CLSTN3, CLEC4D, SCNN1A, DPPA3, RAD52, CD9, ERC1, GALNT8, DCP1B, NRIP2, TPI1, PHC1, KLRG1, PIANP, NANOG, CD163L1, TAPBPL, TIGAR, ADIPOR2, GPR162, KLRF1, CLEC12A, PRMT8, LPAR5, LRTM2, KLRB1, MLF2, C1S, CRACR2A, SLC6A12, PARP11, GDF3, WNK1, CCDC77, RHNO1, FAM90A1, MRPL51, IQSEC3, FOXM1, NINJ2, SPSB2, ZNF705A, SLC2A14, C1RL, FERRY3, EMG1, C12orf57, CD27, CD69, A2ML1, FOXJ2, GAPDH, PLEKHG6, PHB2, CCND2, CACNA1C, WNT5B, COPS7A, MFAP5, M6PR, SLC6A13, ACSM4, PTMS, NTF3, CLEC2B, LAG3, APOBEC1, KCNA6, DYRK4, KCNA5, NECAP1, A2M, CLEC4A, PZP, ACRBP, CLEC4C, VAMP1, GNB3, AICDA, CLEC6A, PEX5, RAD51AP1, CHD4, ENO2, CLEC4E, CDCA3, CD163, PTPN6, VWF, ITFG2, AKAP3, FBXL14, CACNA2D4, LTBR, RBP5, USP5, P3H3, ZNF384, RIMKLB, ING4, CLEC2D, NCAPD2, TULP3, CD4

Column: 12885_2016_2899_MOESM14_ESM.xlsx-PCF_Amp_Del-Unnamed_118
Genes (78): KRT83, KRT6A, KRT4, HNRNPA1, HOXC10, KRT76, PCBP2, KRT6C, KRT85, CSAD, ACVR1B, SP1, AMHR2, TNS2, KRT75, COPZ1, NFE2, ZNF740, KRT5, HOXC5, MYG1, KRT2, HOXC4, NPFF, TAMALIN, PRR13, KRT7, HOXC6, HOXC11, ESPL1, TARBP2, FIGNL2, KRT8, ACVRL1, SOAT2, ANKRD33, KRT79, KRT72, KRT74, CALCOCO1, SMUG1, SLC61A1, AAAS, GTSF1, KRT77, KRT73, GPR84, KRT78, NR4A1, ATG101, EIF4B, ATP5MC2, HOXC12, MAP3K12, HOXC8, KRT82, KRT71, ITGB7, CBX5, SP7, KRT3, ATF7, KRT18, KRT1, KRT80, KRT6B, RARG, HOXC13, IGFBP6, ITGA5, HOXC9, KRT84, SPRYD3, KRT81, KRT86, SCN8A, PFDN5, ZNF385A

Column: 12885_2016_2899_MOESM14_ESM.xlsx-PCF_Amp_Del-Unnamed_120; 12885_2016_2899_MOESM14_ESM.xlsx-CBS_Amp_Del-Unnamed_116
Genes (7): LYZ, BEST3, YEATS4, CCT2, CPSF6, FRS2, LRRC10

Column: 12885_2016_2899_MOESM14_ESM.xlsx-PCF_Amp_Del-Unnamed_122
Genes (7): TUBA3C, TPTE2, ZMYM2, PSPC1, ZMYM5, GJA3, MPHOSPH8

Column: 12885_2016_2899_MOESM14_ESM.xlsx-PCF_Amp_Del-Unnamed_126
Genes (26): TMEM255B, ATP4B, UPF3A, SLC9D1, MCF2L, CUL4A, CDC16, F10, TEX29, LAMP1, PROZ, TUBGCP3, SPACA7, ATP11A, F7, DCUN1D2, GAS6, ARHGEF7, CHAMP1, RASA3, GRK1, PCID2, GRTP1, SOX1, ADPRHL1, TFDP1

Column: 12885_2016_2899_MOESM14_ESM.xlsx-PCF_Amp_Del-Unnamed_127; 12885_2016_2899_MOESM14_ESM.xlsx-CBS_Amp_Del-Unnamed_120
Genes (88): CHD8, OSGEP, ZNF219, PARP2, KLHL33, SUPT16H, OR10G2, RNASE2, APEX1, ABHD4, RAB2B, OR4N2, SLC22A17, REM2, OR4Q3, PSMB5, ACIN1, OR4L1, EDDM3A, OR4N5, SLC39A2, PIP4P1, METTL3, RNASE1, HNRNPC, OR4K17, OR4K15, OR4E2, IL25, DAD1, PABPN1, METTL17, HOMEZ, OR11H6, RNASE10, RNASE8, SALL2, OR4M1, OR11H4, C14orf119, TPPP2, NDRG2, AJUBA, POTEG, OR10G3, RNASE3, OR4K1, SLC7A7, MYH7, MYH6, OR11G2, RPGRIP1, PSMB11, CDH24, RNASE11, RNASE4, PRMT5, EDDM3B, OR5AU1, OR4K2, CMTM5, RNASE7, RNASE9, HAUS4, C14orf93, OR4K5, RNASE6, TEP1, TOX4, OR11H12, OR4K14, BCL2L2, MRPL52, OR6S1, SLC7A8, OR4K13, RNASE12, OXA1L, EFS, MMP14, TTC5, ANG, NGDN, RBM23, LRP10, RNASE13, CEBPE, CCNB1IP1

Column: 12885_2016_2899_MOESM14_ESM.xlsx-PCF_Amp_Del-Unnamed_128
Genes (6): EAPP, SRP54, CFL2, SNX6, BAZ1A, SPTSSA

Column: 12885_2016_2899_MOESM14_ESM.xlsx-PCF_Amp_Del-Unnamed_129
Genes (14): VCPKMT, KLHDC2, RPL36AL, MGAT2, SOS2, DNAAF2, CDKL1, KLHDC1, POLE2, NEMF, DMAC2L, LRR1, ARF6, L2HGDH

Column: 12885_2016_2899_MOESM14_ESM.xlsx-PCF_Amp_Del-Unnamed_131; 12885_2016_2899_MOESM14_ESM.xlsx-CBS_Amp_Del-Unnamed_123
Genes (10): VRK1, AK7, TCL1B, BDKRB2, TCL1A, GLRX5, BDKRB1, ATG2B, GSKIP, PAPOLA

Column: 12885_2016_2899_MOESM14_ESM.xlsx-PCF_Amp_Del-Unnamed_132; 12885_2016_2899_MOESM14_ESM.xlsx-CBS_Amp_Del-Unnamed_124
Genes (6): POTEB, NIPA2, CYFIP1, TUBGCP5, OR4M2, OR4N4

Column: 12885_2016_2899_MOESM14_ESM.xlsx-PCF_Amp_Del-Unnamed_133
Genes (20): FANCI, MESP2, MFGE8, RLBP1, ANPEP, KIF7, HAPLN3, CHD2, WDR93, POLG, ABHD2, AP3S2, PLIN1, RHCG, ZNF710, TICRR, ACAN, IDH2, PEX11A, MESP1

Column: 12885_2016_2899_MOESM14_ESM.xlsx-PCF_Amp_Del-Unnamed_134
Genes (15): SYNM, LINS1, ALDH1A3, LRRK1, SNRPA1, TM2D3, TTC23, ASB7, OR4F6, TARS3, IGF1R, PCSK6, CHSY1, SELENOS, OR4F15

Column: 12885_2016_2899_MOESM14_ESM.xlsx-PCF_Amp_Del-Unnamed_135
Genes (152): MSRB1, TSR3, FAHD1, TRAF7, HBA2, RHBDF1, CRAMP1, HAGHL, FLYWCH2, ALG1, NPRL3, ZNF200, ZNF500, ABCA3, TBL3, FAM234A, MLST8, BAIAP3, METTL26, SSTR5, SEPTIN12, MSLN, ROGDI, RHOT2, THOC6, PPL, TNFRSF12A, NAGPA, ZSCAN10, TBC1D24, CCNF, PRSS27, PKMYT1, NHERF2, DNASE1L2, METRN, RNPS1, HBA1, CLCN7, SNRNP25, TPSB2, MRPL28, TEDC2, HBZ, LMF1, RAB40C, UBE2I, GLIS2, TPSAB1, DNAAF8, RPL3L, SEC14L5, VASN, DNAJA3, HBQ1, WDR90, MCRIP2, IGFALS, MGRN1, CORO7, SPSB3, PDIA2, CASKIN1, ECI1, DECR2, NME3, C1QTNF8, PIGQ, FBXL16, BRICD5, UBALD1, CIAO3, E4F1, FLYWCH1, PAQR4, MPG, NTN3, CCDC78, EME2, RHBDL1, NMRAL1, ARHGDIG, HAGH, ZNF213, HMOX2, KREMEN2, IL32, GLYR1, CEMP1, ZNF205, NME4, STUB1, CACNA1H, NUBP2, CHTF18, RPUSD1, CDIP1, AXIN1, BICDL2, CLDN6, EEF2KMT, SOX8, LUC7L, UNKL, TELO2, TPSG1, OR1F1, PKD1, UBN1, POLR3K, NTHL1, ELOB, GNPTG, RAB11FIP3, RAB26, ANTKMT, HBM, MRPS34, PDPK1, CLDN9, RGS11, HS3ST6, NPW, NOXO1, RNF151, TPSD1, GNG13, TMEM204, PGAP6, SYNGR3, TSC2, MMP25, NUDT16L1, SRRM2, MAPK8IP3, PRSS21, IFT140, PRSS33, HCFC1R1, AMDHD2, ANKS3, CAPN15, RPS2, ZNF598, NDUFB10, WFIKKN1, PRSS22, KCTD5, ATP6V0C, WDR24, MEIOB, GFER

Column: 12885_2016_2899_MOESM14_ESM.xlsx-PCF_Amp_Del-Unnamed_136; 12885_2016_2899_MOESM14_ESM.xlsx-CBS_Amp_Del-Unnamed_129
Genes (66): QPRT, ITGAL, SULT1A3, TAOK2, BOLA2, KCTD13, HSD3B7, FBRS, PAGR1, RABEP2, HIRIP3, C16orf54, ZNF764, ZNF785, TLCD3B, PHKG2, PRRT2, STX1B, ATP2A1, ZNF768, ATXN2L, RNF40, CD2BP2, TBC1D10B, SLX1B, FBXL19, CD19, ZNF771, SEPTIN1, YPEL3, INO80E, SRCAP, DOC2A, ZNF747, NFATC2IP, SLX1A, SETD1A, PRR14, MAZ, ZNF48, ORAI3, TBX6, MYL11, ZNF689, SPNS1, MVP, CORO1A, SEZ6L2, ALDOA, ZNF688, ZNF629, CDIPT, BCL7C, GDPD3, LAT, TUFM, DCTPP1, SPN, MAPK3, CTF1, SULT1A4, SEPHS2, PPP4C, ASPHD1, BOLA2B, SH2B1

Column: 12885_2016_2899_MOESM14_ESM.xlsx-PCF_Amp_Del-Unnamed_137
Genes (76): TRAPPC2L, TUBB3, FOXL1, FOXC2, MLYCD, CIBAR2, SNAI3, ACSF3, TCF25, PRDM7, APRT, RNF166, ADAD2, EMC8, COTL1, CPNE7, USP10, HSDL1, SPG7, DRC4, FBXO31, MVD, CDH13, ZNF276, MEAK7, MAP1LC3B, KIAA0513, TAF1C, CLMB, ZCCHC14, CA5A, IRF8, CHMP1A, VPS9D1, SLC7A5, WFDC1, ZNF778, SPATA33, CYBA, FANCA, COX4I1, ZDHHC7, FOXF1, ZFPM1, ZC3H18, SPATA2L, DNAAF1, SLC38A8, CRISPLD2, GSE1, GINS2, ATP2C2, BANP, IL17C, MBTPS1, DBNDD1, GALNS, OSGIN1, ANKRD11, HSBP1, CBFA2T3, DEF8, DPEP1, JPH3, CDK10, CTU2, NECAB2, CDT1, KLHDC4, RPL13, KLHL36, CDH15, MC1R, SPIRE2, MTHFSD, KCNG4

Column: 12885_2016_2899_MOESM14_ESM.xlsx-PCF_Amp_Del-Unnamed_138; 12885_2016_2899_MOESM14_ESM.xlsx-CBS_Amp_Del-Unnamed_133
Genes (24): CRK, RFLNB, SERPINF2, TRARG1, WDR81, VPS53, SMYD4, SERPINF1, RPH3AL, RPA1, NXN, ABR, GEMIN4, GLOD4, PRPF8, SCARF1, PITPNA, MRM3, TIMM22, RILP, TLCD3A, YWHAE, MYO1C, SLC43A2

Column: 12885_2016_2899_MOESM14_ESM.xlsx-PCF_Amp_Del-Unnamed_140
Genes (11): MYO19, TBC1D3G, CCL3L1, PNMT, CCL4L2, TBC1D3B, CCL4L1, ZNHIT3, CCL3L3, TBC1D3C, PGAP3

Column: 12885_2016_2899_MOESM14_ESM.xlsx-PCF_Amp_Del-Unnamed_141; 12885_2016_2899_MOESM14_ESM.xlsx-CBS_Amp_Del-Unnamed_136
Genes (22): KRTAP3-2, KRTAP9-8, KRTAP3-1, KRTAP4-2, KRTAP9-4, KRTAP1-5, KRTAP1-3, KRTAP4-12, KRT23, KRT40, KRTAP9-3, KRTAP4-4, KRTAP4-5, KRTAP9-9, KRTAP3-3, KRT39, KRTAP4-3, KRTAP9-2, KRTAP4-11, KRTAP2-4, KRTAP1-1, KRTAP4-1

Column: 12885_2016_2899_MOESM14_ESM.xlsx-PCF_Amp_Del-Unnamed_142
Genes (5): NME1, SPAG9, NME1-NME2, NME2, MBTD1

Column: 12885_2016_2899_MOESM14_ESM.xlsx-PCF_Amp_Del-Unnamed_147
Genes (149): USH1G, LMTK1, FADS6, SOCS3, ARL16, UNK, TNRC6C, ARMC7, RNF213, NPLOC4, PCYT2, RNF157, SECTM1, CARD14, GAA, MGAT5B, JMJD6, ASPSCR1, MRPS7, UNC13D, DCXR, TBC1D16, FASN, LRRC45, CD7, METRNL, CHMP6, NT5C, BAIAP2, FN3K, ST6GALNAC2, CCDC137, ITGB4, GGA3, SUMO2, OTOP2, ENPP7, FN3KRP, CYTH1, CYGB, MFSD11, SYNGR2, FAAP100, MIF4GD, UBE2O, TMC6, FOXJ1, H3-3B, RAB40B, TRIM47, AFMID, FOXK2, PGS1, LLGL2, ACOX1, UTS2R, MAFG, GALK1, MRPL38, RECQL5, PPP1R27, ZNF750, ACTG1, HGS, PRPSAP1, BIRC5, TSEN54, SEC14L1, AANAT, MRPL12, GALR2, CANT1, ST6GALNAC1, CBX4, FSCN2, P4HB, ARHGDIA, SLC25A19, EVPL, CBX8, PDE6G, WDR45B, SGSH, SRSF2, TBCD, SEPTIN9, SLC16A5, WBP2, ZACN, LGALS3BP, CBX2, TMC8, SRP68, PYCR1, KCTD2, MRPL58, DUS1L, ALYREF, C1QTNF1, USP36, EXOC7, NOTUM, SLC38A10, RFNG, TRIM65, GRB2, CCDC57, RHBDF2, UBALD2, BAHCC1, TEPSIN, MXRA7, RBFOX3, NUP85, HEXD, CCDC40, SLC26A11, EIF4A3, PRCD, CYBC1, TIMP2, TMEM94, CASKIN2, FBF1, SIRT7, CDR2L, ANAPC11, CDK3, OXLD1, NARF, RAC3, NPB, QTGAL, GPS1, DNAH17, SPHK1, NPTX1, SLC25A10, HID1, SLC16A3, TSPAN10, JPT1, TK1, ATP5PD, SAP30BP, NDUFAF8, OTOP3, CSNK1D, QRICH2

Column: 12885_2016_2899_MOESM14_ESM.xlsx-PCF_Amp_Del-Unnamed_148
Genes (7): C1QTNF1, RBFOX3, CANT1, LGALS3BP, USP36, TIMP2, CYTH1

Column: 12885_2016_2899_MOESM14_ESM.xlsx-PCF_Amp_Del-Unnamed_151; 12885_2016_2899_MOESM14_ESM.xlsx-CBS_Amp_Del-Unnamed_146
Genes (35): SMAD4, CFAP53, HDHD2, C18orf32, MAPK4, ARK2C, ATP5F1A, SIGLEC15, SMAD7, CTIF, ZBTB7C, EPG5, SLC14A2, ST8SIA5, LIPG, ARK2N, MEX3C, MYO5B, ELAC1, ACAA2, SKA1, CXXC1, PIAS2, KATNAL2, DYM, ME2, MRO, ELOA2, MBD1, SMAD2, SLC14A1, IER3IP1, RPL17, PSTPIP2, HAUS1

Column: 12885_2016_2899_MOESM14_ESM.xlsx-PCF_Amp_Del-Unnamed_152; 12885_2016_2899_MOESM14_ESM.xlsx-CBS_Amp_Del-Unnamed_147
Genes (18): ATP9B, SLC66A2, TSHZ1, SMIM21, ZNF516, ZNF407, PARD6G, TXNL4A, CTDP1, NFATC1, MBP, PTGR3, ADNP2, ZNF236, GALR1, KCNG2, RBFA, SALL3

Column: 12885_2016_2899_MOESM14_ESM.xlsx-PCF_Amp_Del-Unnamed_153
Genes (12): HOOK2, PRDX2, DHPS, TNPO2, FBXW9, MAN2B1, WDR83OS, JUNB, WDR83, GET3, BEST2, TRIR

Column: 12885_2016_2899_MOESM14_ESM.xlsx-PCF_Amp_Del-Unnamed_154
Genes (5): OR10H2, OR10H3, CYP4F3, CYP4F12, OR10H5

Column: 12885_2016_2899_MOESM14_ESM.xlsx-PCF_Amp_Del-Unnamed_155
Genes (5): PLEKHF1, URI1, CCNE1, C19orf12, ZNF536

Column: 12885_2016_2899_MOESM14_ESM.xlsx-PCF_Amp_Del-Unnamed_156
Genes (61): LIN37, CAPNS1, LGI4, ATP4A, POLR2I, GAPDHS, MAG, HPN, NPHS1, TMEM147, HAMP, COX6B1, KIRREL2, FXYD1, ZNF792, ZNF30, ZNF146, WDR62, KRTDAP, FXYD7, TYROBP, FXYD3, SBSN, USF2, SCN1B, ZBTB32, PROSER3, ALKBH6, FFAR2, ZNF302, LRFN3, CLIP3, FFAR1, FFAR3, GRAMD1A, ETV2, HCST, TBCB, HSPB6, U2AF1L4, GPR42, ZNF565, APLP1, THAP8, UPK1A, CD22, FXYD5, NFKBID, RBM42, SYNE4, COX7A1, ARHGAP33, LSR, DMKN, PRODH2, HAUS5, PSENEN, WTIP, IGFLR1, FAM187B, UBA2

Column: 12885_2016_2899_MOESM14_ESM.xlsx-PCF_Amp_Del-Unnamed_157
Genes (31): TMEM147, FFAR3, FXYD5, RBM42, UPK1A, GRAMD1A, LGI4, CD22, USF2, KRTDAP, FFAR1, FXYD3, DMKN, LSR, MAG, FFAR2, SCN1B, HPN, ETV2, HAUS5, FAM187B, HAMP, ZNF792, SBSN, COX6B1, GAPDHS, FXYD7, ATP4A, GPR42, ZNF30, FXYD1

Column: 12885_2016_2899_MOESM14_ESM.xlsx-PCF_Amp_Del-Unnamed_158
Genes (25): ZNF573, ZNF529, ZNF571, ZNF383, ZNF566, ZNF585A, ZNF570, ZNF345, ZNF585B, ZNF793, ZFP82, ZFP30, ZNF829, ZNF567, ZNF790, ZNF875, ZNF568, ZNF527, ZNF420, ZNF540, ZNF569, ZNF461, ZNF607, ZNF382, ZNF260

Column: 12885_2016_2899_MOESM14_ESM.xlsx-PCF_Amp_Del-Unnamed_159
Genes (46): COQ8B, ZNF546, PAF1, FBXO27, ZNF780A, SUPT5H, LRFN1, IFNL2, RPS16, SHKBP1, MAP3K10, PSMC4, BLVRB, HIPK4, AKT2, SAMD4B, LGALS14, EID2B, PLEKHG2, EID2, PLD3, FCGBP, IFNL1, PRX, CCNP, DYRK1B, GMFG, C19orf47, ZFP36, SPTBN4, ZNF780B, TIMM50, DLL3, SYCN, NUMBL, PAK4, IFNL3, LTBP4, LGALS13, MED29, SERTAD3, CLC, FBL, SERTAD1, SELENOV, TTC9B

Column: 12885_2016_2899_MOESM14_ESM.xlsx-PCF_Amp_Del-Unnamed_162
Genes (68): BHLHE23, SRMS, ARFRP1, UCKL1, ZNF831, YTHDF1, NKAIN4, PPDPF, GMEB2, PSMA7, PCMTD2, COL9A3, HRH3, DIDO1, SLCO4A1, CDH26, COL20A1, BIRC7, EDN3, ZBTB46, SLC2A4RG, TNFRSF6B, PPP1R3D, LIME1, MYT1, DNAJC5, PHACTR3, ABHD16B, PTK6, PRPF6, OGFR, MRGBP, TAF4, C20orf204, CDH4, SYCP2, SOX18, LSM14B, GID8, TPD52L2, KCNQ2, SAMD10, ZGPAT, RTEL1, ZNF512B, ARFGAP1, FNDC11, OSBPL2, GATA5, CABLES2, OPRL1, TCEA2, MTG2, FAM217B, STMN3, ADRM1, LAMA5, SLC17A9, EEF1A2, SS18L1, CHRNA4, RBBP8NL, TCFL5, NTSR1, RPS21, HELZ2, RGS19, NPBWR2

Column: 12885_2016_2899_MOESM14_ESM.xlsx-PCF_Amp_Del-Unnamed_163
Genes (129): DNAJC28, TSPEAR, KRTAP10-4, CFAP410, IFNGR2, IFNAR2, CHAF1B, HLCS, KRTAP10-6, TFF3, UMODL1, SPATC1L, KRTAP12-1, WDR4, GART, SLC5A3, KRTAP10-8, POFUT2, MORC3, BACE2, ATP5PO, AGPAT3, TMEM50B, CRYAA, PRDM15, RRP1B, KRTAP12-2, DIP2A, SLC37A1, ZBTB21, FTCD, SLX9, DNMT3L, ERG, MCM3AP, ADARB1, PFKL, IFNAR1, MRPS6, KRTAP10-9, IL10RB, KRTAP10-1, SLC19A1, SH3BGR, KCNE1, PIGP, TFF2, KCNJ6, PWP2, SON, RRP1, CBR3, KRTAP12-3, DOP1B, PCBP3, CRYZL1, FAM3B, IGSF5, RIPK4, KRTAP10-7, ETS2, UBE2G2, COL6A1, TMPRSS2, DYRK1A, RSPH1, PSMG1, KCNE2, DONSON, GET1, C2CD2, TMPRSS3, PCNT, MX1, SUMO3, HMGN1, UBASH3A, KRTAP10-12, GATD3, DSCAM, CLDN14, OLIG1, LSS, RIPPLY3, TTC3, AIRE, RUNX1, PDXK, SETD4, KCNJ15, C21orf58, LRRC3, PDE9A, NDUFV3, SMIM11, S100B, HSF2BP, U2AF1, ITGB2, PTTG1IP, KRTAP10-3, BRWD1, TRPM2, ICOSLG, CLIC6, LCA5L, VPS26C, COL18A1, PCP4, MX2, ABCG1, KRTAP12-4, ITSN1, RCAN1, PKNOX1, PRMT2, KRTAP10-10, KRTAP10-11, KRTAP10-2, TRAPPC10, B3GALT5, CSTB, COL6A2, SIM2, CBR1, TFF1, YBEY, KRTAP10-5, CBS

Column: 12885_2016_2899_MOESM14_ESM.xlsx-PCF_Amp_Del-Unnamed_164
Genes (61): KCNJ4, PDXP, TRIOBP, CACNG2, APOL2, TXN2, APOL6, GALR3, CARD10, PLA2G6, EIF3D, GCAT, MPST, TMEM184B, MB, APOL5, IL2RB, H1-0, C22orf23, CYTH4, GGA1, RASD2, MCM5, FOXRED2, PVALB, NOL12, SOX10, SH3BP1, ELFN2, KDELR3, POLR2F, MICALL1, RAC2, APOL4, TST, SLC16A8, KCTD17, CIMIP4, HMGXB4, IFT27, MFNG, EIF3L, NCF4, C1QTNF6, PICK1, TOM1, ANKRD54, CSF2RB, CSNK1E, RBFOX2, HMOX1, MYH9, SSTR3, LGALS1, TMPRSS6, BAIAP2L2, LGALS2, APOL3, APOL1, CDC42EP1, MAFF

Column: 12885_2016_2899_MOESM14_ESM.xlsx-PCF_Amp_Del-Unnamed_167
Genes (385): RHCE, OR4F16, NMNAT1, SLC45A1, MAP3K6, TNFRSF1B, MYOM3, TNFRSF25, PLCH2, TMEM240, HSPB7, GMEB1, CLCNKB, SRRM1, TNFRSF14, TMEM82, CDC42, RAP1GAP, PLA2G2D, CORT, NBPF3, FUCA1, ZDHHC18, OPRD1, CLSTN1, GALE, FAM110D, PRKCZ, H6PD, PLEKHM2, VWA1, CFAP74, PIGV, ARID1A, ZBTB48, MFAP2, FBXO42, SPSB1, PRAMEF2, TMEM51, PADI2, ZCCHC17, OR4F5, ALDH4A1, TRIM63, PLOD1, DNAJC16, DFFA, PRAMEF7, SRSF4, UBE2J2, MED18, THEMIS2, HES5, KCNAB2, MRPL20, KIF17, PHF13, NECAP2, FBXO44, HSPG2, CROCC, OR4F29, GPR153, SLC66A1, SPATA21, CPTP, CELA2A, RPA2, PRAMEF1, PLEKHG5, KIF1B, GABRD, NR0B2, MORN1, SKI, SYF2, ACOT7, SCNN1D, TCEA3, FAM43B, NPPA, PARK7, DVL1, PPP1R8, UBXN10, RERE, LZIC, MASP2, PAFAH2, PANK4, PRAMEF10, HMGCL, LRRC47, CD164L2, TMEM201, CTRC, SDC3, ZNF436, CLIC4, ACTRT2, EFHD2, RNF186, FAM76A, NADK, SLC25A34, RPS6KA1, RPL11, MICOS10, AKR7L, TAS1R2, RCC2, ANGPTL7, CDK11A, STX12, B3GALT6, PRXL2B, TAS1R3, CEP104, SYTL1, MIIP, SNRNP40, ARHGEF16, NBL1, PITHD1, ATP5IF1, WRAP73, PAX7, CDK11B, CATSPER4, SRM, TENT5B, PLEKHN1, UBE4B, CASZ1, SLC30A2, E2F2, MTFR1L, AGRN, UBR4, NPHP4, KDF1, TNFRSF8, RHD, MFN2, NPPB, UTS2, HMGN2, DNAJC8, RCAN3, ARHGEF19, PTPRU, CELA2B, AKR7A2, AUNIP, UBXN11, PADI4, XKR8, MTHFR, TMEM50A, RAB42, ATAD3A, PRDM2, IFNLR1, PLA2G2E, MAD2L2, EXOSC10, ALPL, EXTL1, PRAMEF20, HES2, IL22RA1, RER1, EPHA2, LDLRAP1, SSU72, TNFRSF18, CAPZB, PLA2G2A, C1QB, EMC1, PEX14, KLHDC7A, AJAP1, GRHL3, RSRP1, KDM1A, CALML6, CLCNKA, AADACL3, CHD5, AHDC1, LIN28A, NBPF10, LYPLA2, SLC2A7, STMN1, STPG1, AGTRAP, VPS13D, ATAD3C, ACTL8, TNFRSF4, SRSF10, SLC35E2B, CELA3B, SPEN, AURKAIP1, NBPF1, ZBTB40, PHACTR4, TTLL10, LAPTM5, FGR, PRAMEF18, UBIAD1, CELA3A, CPLANE2, MUL1, PER3, PLA2G5, CRYBG2, SH2D5, C1QTNF12, EYA3, NIPAL3, CNR2, PRAMEF8, RUNX3, EPHB2, ENO1, SESN2, PRAMEF17, HTR1D, ESPN, CA6, TRNAU1AP, USP48, C1QC, LUZP1, SLC2A5, TAF12, CLCN6, PRAMEF4, C1QA, DNAJC11, RNF207, OTUD3, THAP3, HP1BP3, GPR3, CAMTA1, ZNF683, ERRFI1, SZRD1, WASF2, SMPDL3B, C1orf174, MECR, CNKSR1, CDA, MRTO4, NUDC, TAS1R1, MATN1, ATAD3B, IFI6, DRAXIN, PRAMEF6, ZBTB17, MXRA8, WDTC1, PIK3CD, CFAP107, CAMK2N1, PRAMEF12, PRAMEF15, CEP85, SAMD11, MTOR, ZNF593, PLA2G2F, CD52, PADI3, GPN2, PRAMEF13, PAQR7, RPL22, DHRS3, SDHB, DDOST, RBP7, SLC9A1, CCDC27, DDI2, TP73, AGMAT, PDIK1L, MIB2, FABP3, PDPN, ASAP3, FBXO2, LDLRAD2, SH3BGRL3, TMEM222, PADI1, PRAMEF9, NOL9, C1orf159, NOC2L, ID3, SLC25A33, AKR7A3, FBLIM1, DFFB, CASP9, MMEL1, SRARP, HES4, TARDBP, PINK1, TMEM200B, GPATCH3, WNT4, TMCO4, ECE1, PUSL1, YTHDF2, EPHA8, PTAFR, KLHL21, CTNNBIP1, DHDDS, TMEM52, ICMT, SDF4, PEX10, FAAP20, PRAMEF5, FBXO6, NCMAP, DISP3, INTS11, HTR6, PUM1, HNRNPCL1, MACO1, NKAIN1, FAM131C, GPR157, TPRG1L, PADI6, ISG15, ELOA, AADACL4, MMP23B, PRAMEF14, IGSF21, EPB41, RCC1, PRDM16, MAN1C1, VAMP3, ARHGEF10L, CCNL2, TNFRSF9, ATP13A2, EIF4G3, PRAMEF19, HES3, PNRC2, OR4F3, CIROZ, KLHL17, GNB1, KIAA2013, PLA2G2C, ACAP3, SFN, SELENON, MEGF6, FCN3, HNRNPR, PGD

Column: 12885_2016_2899_MOESM14_ESM.xlsx-PCF_Amp_Del-Unnamed_168
Genes (14): ZSCAN20, GJA4, A3GALT2, GJB3, DLGAP3, TRIM62, GJB4, HMGB4, ZNF362, PHC2, C1orf94, GJB5, CSMD2, SMIM12
